Gene lists read by software from the paper's tables and supplementary files (Rummagene). Names were converted to human gene symbols, whatever the organism studied; row order is not kept.

Genes (121): AZGP1 IGL ZNF705A ZFAND1 KANSL2 ZC3H10 CDC42EP4 DPH2 HBB LTF RNF214 UTY ARHGAP21 KLK1 DGLUCY IL1RN LTO1 DAXX KMT2E HBE1 SERPINB4 DNAJC14 PKM UNC13B YWHAZ CSTF1 AMY1A SFI1 TAF1C ACTA2 RGS3 CHRNA4 ADIPOQ SH3BGRL3 EDRF1 SPARCL1 POTEI GOLGA8N ZGLP1 ACTB TPI1 CA6 TWF1 WFDC2 YIPF3 SFN NPC2 ATRNL1 B3GNT2 PPIA GZF1 PRR30 SCGB1A1 WSB1 CCDC30 CDCA7L SERPINA1 ZC3H13 TREM2 CEP192 ZNF568 CCDC191 ALDH1L1 IYD PGD IQSEC2 PPP4R3A AIM2 NOC2L MDM2 NCKAP5 SCGB2A1 YWHAG SHANK3 PPIAL4A PJVK CALM3 MYOZ1 RBM4B GOLGA8R APOA1 ZNF517 MUC5AC YWHAB BCLAF1 PIGR ZNF16 ADD2 HBG2 PHTF2 PLD1 MAX DISC1 RERE ALB DLG2 RPGRIP1 POTEF GAPVD1 LYZ THOC3 SEBOX STOML2 HBD MDH1 HTATSF1 POTEJ GRN YWHAE MUC5B SESTD1 ACTA1 BRD8 SPOP PTPRG MAP2 IGH SNX4 NEXMIF CASP8 SYNDIG1L
Column: pone.0181765.s002.xlsx-unique_protein_list-Gene_symbol_A
Caption: saliva protein list. These distinct Korean WS proteins are summarized in Table 1 and **S2 Table**  Distinct proteins observed in Korean whole saliva but not in other human saliva and their probable association with diseases including the top 10 deadliest diseases in South Korea, 2015.(XLSX)  Click here for additional data file

Paper: PMC5524414
